Paper: PMC5445268
Gene lists read by software from the paper's tables and supplementary files (Rummagene). Names were converted to human gene symbols, whatever the organism studied; row order is not kept.

Column: 12888_2017_1356_MOESM1_ESM.docx-0-Search_Terms
Caption: An information specialist searched the following bibliographic databases for English language studies from **1**  Search strategies. (DOCX 74 kb)
Genes (14): PSMD1, RPS13, RPS15, RPS16, RPS17, RPS18, RPS19, RPS20, RPS21, RPS23, RPS24, RPS25, RPS26, RPS5

Column: 12888_2017_1356_MOESM1_ESM.docx-1-Unnamed_0
Caption: An information specialist searched the following bibliographic databases for English language studies from **1**  Search strategies. (DOCX 74 kb)
Genes (16): PSMD1, RPS13, RPS15, RPS16, RPS17, RPS18, RPS19, RPS20, RPS21, RPS23, RPS24, RPS25, RPS26, RPS27, RPS28, RPS5
